Source: Rummagene, which extracts columns of genes from supplementary tables. Genes are given as human symbols even where the study used another organism, and not in the table's order.

Genes (8): ATP5PF F10 F9 F8 F3 F7 F5 F11
Column: biomimetics-10-00153.nxml-Table_2-Function; biomimetics-10-00153.nxml-Table_6-Function

Genes (10): F5 F11 F3 F8 F9 ATP5PF F2 F10 F12 F7
Column: biomimetics-10-00153.nxml-Table_9-Function; biomimetics-10-00153.nxml-Table_10-Function

Paper: PMC11940797
